Source: Rummagene, which extracts columns of genes from supplementary tables. Genes are given as human symbols even where the study used another organism, and not in the table's order.

Genes (539): GOSR1 TMEM132A LMAN1 UCKL1 LONP1 MED16 SCYL2 STX18 MRPL41 BAIAP2 MARCKS RCC1 MAP3K11 RAD21 RPL5 SMPD4 GRWD1 ELOVL1 PIGU EPHB4 SLC2A1 NDUFA12 RAB10 PTCD3 SUB1 ARF6 MPV17 WDR43 CEP85 LARP4 RALY CBARP MRPL14 ATAD1 WASF1 PI4KB RPS6 FNDC3A PEAK1 RPL27 YES1 CD99 HACL2 ADD2 AKAP11 RAF1 ABCC1 BPGM SPDYE4 RPS27 SIPA1L1 ARL6IP5 SLC26A2 ADARB1 SRP72 SUCLG1 RBM34 ZBTB21 GFM1 HLTF UQCRC2 TRA2B ZCCHC12 ASMTL SLC26A6 SCFD2 DDRGK1 U2AF2 ATP6AP1 ECE1 TFRC KRAS HNRNPA1L2 ATP7A EXD2 GNA13 FERMT2 HSPA1L PPP1R16A SRSF10 EIF3E SUN1 MRPS27 ROBO1 FLOT2 FRG1 HOOK1 RPS18 RAB11FIP2 SLC30A1 MCAM H3C15 H2AC12 ACTR3 TBL2 LDHA TINAG TRAM1 IFRD1 SLC39A6 KMT2D PPIG FAR1 PPFIA1 URB2 ATP2B4 RPL10 VANGL1 STX4 ACOT8 CDC42BPB CAMLG ORMDL1 CPSF1 CPD VDAC1 BLM NOTCH3 ERBB2 SNAP23 USE1 PPFIBP1 ABCC3 TRPM6 GOLGA4 STK39 RPN1 TULP3 ATP5MG CIART WDR3 CERS2 IL6 RPS6KA3 DRG1 SLC25A41 ALG5 RICTOR ARHGEF39 STXBP3 LRSAM1 CDC27 LSM12 PSMD14 HAX1 RTN4 NRAS SLC7A11 NCK1 GULP1 ARMCX3 IFT57 SPRY2 ETFA OSBPL6 EPHA2 CNP PGRMC1 IGSF3 ZDHHC5 CD320 USP6NL RBM28 ITM2C LUC7L2 SCAMP3 MARCKSL1 PRKAR2A NECTIN3 RAB7A RBM12B SV2B ALCAM ACTG1 LSG1 EXOC7 LRRC8B NRBF2 USP19 EFNB2 EPHA7 KIAA1191 GRAMD1A PSMD6 CNNM3 HSD17B10 PODXL2 HK2 HLA-C HLA-A IQCB1 IMMT PTBP3 CHCHD3 FLRT3 DYNLRB1 ACAD9 SLC4A4 XPR1 SCAMP1 PTRH2 AUP1 CDS2 TIMM44 DAAM1 PCID2 CDC42BPA PHIP EPN1 APOB H3C1 RPL21 PTPRG DHCR7 YME1L1 NDUFAF7 SIK3 APBB2 COPG2 PHACTR4 TMEM209 NGDN NDUFAF2 ACSL3 DEPDC7 YIF1A DNAJC1 GOLGA5 RRAS2 GPHRB PSMD12 SRSF5 RABL3 PSMD9 PRAF2 CCDC43 RPL36A OBSL1 RPL14 KLC4 LETM1 CCDC47 TMX1 LRCH2 TSFM PYCR3 EXOSC7 SEC61A1 LRRC8C NTPCR SLC38A1 CHPF PCDH7 ATXN10 DMAP1 GPAT4 STX10 ACACA NUBP2 SRSF7 EGFR RPL30 SRM IARS2 ACTR2 CDKAL1 NDRG1 ITGA5 KIF14 PHF2 C2CD2L TIMM23 BSG STEAP3 TLN2 CD44 EEF1E1 FMNL2 TBC1D10A LRRC8D ARAP1 RPN2 SNAP47 SLC39A14 ACOT2 UNC50 ARHGDIA LAMTOR5 CNNM4 NEDD8 PLEKHA1 SPTBN2 RNF5 MRPS34 TNFRSF10B COXFA4L3 SLC4A2 YIPF2 MB21D2 CDH2 RPL32 DLG1 TUFM YWHAB UTP4 NECTIN2 RAC1 AP3M1 FLVCR1 API5 RPL18 PKP4 SH3BP4 AGPS RPL12 PIP5K1A DDB1 SRRD CRLF2 NUP160 FAM171A1 TEX10 EIF2B1 CDK5 HMGCR NACA GPSM2 RAB6A HRAS VRK1 SBF1 EXOC4 POLE CCDC88A NUMB EHD4 RALB HADHA TTI1 OCLN APLP2 NCKAP1 NNT SSR4 TRIM9 JAG1 UNC5B GIT1 NDRG3 ACTB RFTN1 NUP35 ABCC5 UTP11 ADGRL3 SLC7A5 HADHB RTF2 BAX STXBP4 UBXN4 ABLIM1 AP1S1 CADM1 SEC61B APP ARAF SPTLC1 NEO1 TRUB1 CASZ1 CCDC50 CKB RTCB ITGA2 NOL11 LNPEP GNAI3 PCYT1A ATP6V1H MPP7 RTCA ACTA1 MACROH2A1 BICD2 LAMTOR2 NCAM1 RPS12 SPECC1 SUN2 PDHB SLITRK5 RPS11 RPL7L1 WDR6 LEMD3 LAMTOR4 REEP2 PIK3R2 MTMR6 C1QBP FAF2 PNO1 YKT6 PDZD8 MRPL44 FTSJ1 PTPRF TMEM237 DENND6A NOX4 NAA15 VMP1 HNRNPD POLR2L PSMD11 FARP2 BAIAP2L1 CFL2 ABI2 AKAP5 SLC19A1 TAF5 IQGAP2 HSDL2 STBD1 LYN SYCP1 KPNA1 RPL9 AP2S1 ISYNA1 MYO1D KPNA6 PPP1CC SFXN2 C1orf198 RAB11A GPRIN1 DOCK6 DSC2 NIP7 RPS13 CPT2 CNKSR3 ATP6V1C1 WASF2 ATP6AP2 QRICH1 MCL1 DST ACADSB VAC14 MRPL15 PKP2 SENP2 PHLDB1 SLC12A2 PTPN14 MRPS22 TNIK SLC39A10 MRPL16 DCBLD2 SCD HNRNPAB CDC42EP4 BRAF TRA2A NIFK CDC42EP1 OSBPL9 SLC7A6 LLGL1 STX7 PLXNA4 PIGK NOTCH1 RPS23 CGN TMEM41B PFKP BLTP3A MARVELD2 PIK3R1 SLC3A2 CCDC124 LSR MARK2 FURIN KYAT3 RBX1 RAB21 SNAPIN AP2A2 DGKE LMNB2 CCDC8 PLXNA1 EGLN1 EFNB1 SPEG LRRC8A GJA1 ATP13A3 ANKRD26 BRIX1 ITGA6 TUBB1 CXADR TMEM106B TRIO ITGAV CLN6 ATP11C ZNHIT6 NDUFA9 RELL1 ECT2 RPS27A PUS1 CLPP RASSF7 TRIM2 TENM3 MFN1 VAMP2 RAB23 SLC1A3 MPRIP MICALL1 RAB13 DVL2 DSC3 VPS51 FLOT1 GORASP2 CNOT2 LZTR1
Column: mmc2.xlsx-1_proximal_proteome-Gene_names

Genes (131): WASF1 RRM2 EXOC5 SYTL2 JAG1 SCYL2 STX6 PLEK2 BRAF SIPA1L2 CYLD ROCK1 PCDH17 ACSL4 PEAK1 SRP54 PLEKHA1 ARHGAP29 DLG5 SYDE1 DOCK1 SIPA1L1 SPHK1 KTN1 PARVA ADCY9 CAVIN1 SPAG1 TNIK PPFIA1 VAMP3 TP53BP2 LRCH1 ZDHHC20 UBE2J1 DIAPH3 TBC1D2B RGL2 FKBP8 STXBP5 GTSE1 OSBPL3 RGPD3 DIAPH2 JAK1 RTKN2 GIGYF2 STIM1 MET TEX264 UPF3B RAPH1 PCDHGA11 GCC2 MYO1E RAPGEF6 SBF2 CNOT12 SPECC1 NCOA7 UBXN4 ARHGAP31 AKAP12 FRMD6 TIAM1 PIP5K1A TRIM25 RAB13 PLXNB1 PACS1 SLC30A1 BAIAP2L1 DDRGK1 SBF1 MTMR12 CC2D1A CCDC8 GIT2 TANC1 RAF1 PCDH7 SHOC2 SLC5A6 ANKRD26 PARD3 SH3PXD2A SLC7A2 FAT1 PIK3CD RAPGEF2 REPS1 ECT2 ABL2 EXOC1 NCK2 SHANK2 HOOK1 CNOT9 GOLGA4 KIAA1549 RRBP1 MRC2 SPART CTTN MADD PLEKHO2 SHTN1 GAB1 TNK1 NF1 ADAM9 CDC27 LZTS1 TNS3 BLTP3B UTRN RADIL SLK PPFIA3 PIK3CA PAK2 TENM3 ASAP2 LRRC8E CCDC88A GRK2 ARAP2 AFDN LATS1 DIAPH1 NOTCH1
Column: mmc2.xlsx-2_G12C_prox_G12Ci_sensitive-Unnamed_0; mmc2.xlsx-2_G12C_prox_G12Ci_sensitive-Unnamed_5

Genes (1085): PHLDA1 RUFY2 PLSCR1 CTNNA2 TGM1 SLC16A3 MYOF SH3RF1 EBAG9 LDAF1 S100A7 BAIAP2 DCBLD1 UTRN TNS3 SH3GL1 SLC1A4 TNIK SEC22B SEMA6A GNB1 DNAJB6 CERS2 WDR41 USP6NL FAF2 SACK1F RPS6KA1 ARHGAP31 CDHR5 SLC4A8 BAMBI SNTB1 GSTA5 PTPN14 STXBP2 CCDC25 PREB EPHA3 AP3S1 PPP1R9A RAB37 CALU ITGB6 LRRC57 RABL3 PKN2 SLC20A1 SPRY4 CASP3 GULP1 IGSF3 HSPA5 MPZL1 IARS2 ZAP70 ARHGAP29 DAAM1 ITGA8 CARMIL2 USP46 SNAP47 MMRN2 CD276 ATP11A JAG1 PELO JAM3 NUP35 SGSM3 ITGA5 PLCL2 MXRA8 CASKIN2 CAVIN1 MEAK7 CD47 LMNB1 FLOT1 SLC15A1 FARP1 STX5 EPB41L4A CHCHD3 STT3B MTMR12 SEMA4C CDK16 FAM171A1 CAB39 INSR RASAL2 PLEKHO2 SLC7A11 VPS37B PLLP SLC7A1 ITM2B C5orf15 PTGES3 GNA11 TNFRSF10B XPR1 LCK VPS53 SDK2 SLC39A10 LRP2 PHF6 PRKAR2B PTH2 SELENOS SPRY1 TLR8 PLCB3 NECTIN2 SEPTIN3 CACHD1 ADCY3 S100A8 ARF1 PATJ TRIO SPECC1 BRAF TMEM9 SLC30A7 CDC37 SIGLEC6 SRGAP2 ITGA7 PIK3CB SEPTIN8 RSPRY1 MACF1 SLC1A5 CACTIN PTPN3 CERS5 BRK1 USP31 YIPF5 WDR20 SLC6A6 KIF26B NUBPL DGKK VAMP3 STX8 NEB CISD1 EDAR ATP1A1 SLC38A2 ACBD3 MBOAT7 ARHGEF26 EI24 RALGAPB ATP2B1 UPF3B SNX27 RAB18 ADAM22 CHPT1 ITGB1 STEAP3 SLC4A3 STK11 ARHGDIA NDUFS2 SEPTIN12 CNTLN AMER1 BET1L INF2 PHACTR4 PTPMT1 GPRC5B ERBB4 MCL1 VEZT SRPRA NCS1 AURKB S100A11 ITGA4 PKN1 GNB5 CLDND1 GNS SLC22A5 RAP2C GJC1 ANKS6 PPP3CA BCAP31 EHBP1 MTOR IGFBP3 SCRIB ABCB1 SNAP25 ITGB5 SLC6A9 SLC16A1 PI4KA DSG2 EHD1 CTNNB1 NDUFS3 NPTN SLC20A2 ZDHHC18 CHMP6 WDR77 DOCK6 MYO18A KTN1 LAMTOR2 EPHX4 MAP4K3 DIAPH2 HK1 PTPRB FAM171B LCMT1 DNAJB11 PIP5K1C PRDX5 RAB3D NOX1 ADGRL1 LZTR1 RAPH1 WDR11 OTUD7B UBE2J1 TMCO1 RAB3B ATP5F1C HMOX1 HM13 VMA21 FLVCR1 BUD31 CYFIP1 GAP43 TLN1 RHOA IQGAP2 AGTPBP1 ELOVL5 CAMKV RHPN2 PLCB4 VPS45 PSEN1 DCUN1D3 SRM GORASP2 TMEM33 APPL2 PRG4 PLXNC1 ATP1B3 ANO1 RAB23 SLC1A3 CDK5 ATP2B3 CCDC47 GNAS NSDHL SLC19A2 LRRC8C OCIAD1 CSMD3 ZDHHC20 FTSJ1 SCAMP3 DAB2 OSBPL11 ROR1 ANKRD26 HLA-G CTSB PAK4 NDC1 SLC7A6 SACK1B ARF6 SNX17 PDZD11 SLC3A2 SLC6A8 NOS1AP AP2M1 PANX1 MARVELD2 ATP11C PHB1 SHISA2 OSBPL8 PHLDB2 AKAP12 TRAF7 CXADR SLC29A2 DSC3 SNX9 TIAM1 SLC12A7 ANTXR1 SC5D RECQL5 CSRP1 SLC5A3 RACK1 ADGRL2 CCNB2 KIAA0319L POP7 BTN3A3 EMC8 MICAL3 FBXO5 CHMP3 CBARP SLCO2A1 FAT1 CDC42EP1 EPS8 LRP8 NOTCH2 SUSD5 STX10 NCCRP1 CDCA3 ATP10D SPCS3 DNM2 VPS28 PACS1 ECE1 SYTL4 CPD FAT2 ROBO2 C2orf72 APBB1 HLA-A FNBP1L WASF2 CALML3 APLP2 SDK1 CNNM3 HYCC1 OSBPL10 CPNE8 PPID SRC SNX3 DOCK9 YWHAB UACA PSD3 PTPRM VDAC1 SLC11A2 PLEKHA5 CEMIP2 PIK3R1 AIDA PRR15L RALGAPA2 PALM2AKAP2 PROM1 DOCK1 GNAI2 GPAT4 ABCC1 KIF16B PODXL BMPR2 AHCYL2 ADIPOR1 OCLN SPRY2 VANGL1 BID EPHA7 FLOT2 KATNAL2 VPS35 AGAP1 CDKL5 NHSL3 UBLCP1 MAPKAP1 TDRP VANGL2 CKAP4 EPHB2 LTAP1 RHOT2 ARAP2 SLC39A6 RAB1A NECTIN1 ARC UNC5C STXBP6 IL6ST JAG2 TBC1D10B TTN DLG3 LRPPRC PARVA CYFIP2 STX18 RAB6A LNPEP NHERF2 ADD3 TDRKH SEC62 NAPEPLD LRRC8A PAM16 CDK17 PLSCR4 PEX13 UBXN4 DHCR7 CADM1 AP1AR TRIM13 FGD6 RAB11B EXOC3 PPFIBP2 PLEKHA1 ROBO1 FERMT2 EIF2A CSPG5 SEPTIN7 DENND3 SNX6 PCDH9 KDF1 SLC5A6 DLG5 VAPA ACSL3 ZDHHC8 CNOT12 DSC2 SLC30A9 NDRG1 LITAF VAMP2 PRKCI TBL2 CDC42BPB LRRC1 EPB41L3 RELL1 VPS13C KRAS EPB41L1 MVB12A TOMM22 PPFIA1 ITGB4 DAB2IP ZFPL1 IPO5 SEMA6D SERPINB3 EFNB1 ADD2 PEAK1 CACNB2 SYTL2 DIP2B C1orf21 SMPD4 LRRC4B PLEKHA7 PLEC PLXNB2 DLGAP4 EPHB3 GNAT1 ST14 TIMM50 CCNYL1 DGKD STON2 PARP12 AKT2 GNA12 FNBP1 SLC19A1 PICALM SLC75A1 VAMP8 EPN1 LRIG3 RHBDF2 NHERF1 PPP3CB CD99 PACSIN3 PALS1 MYO1B ATP5MF-PTCD1 SCAMP1 NECTIN3 RGSL1 RALA CCDC88A ARAF SLC12A4 SLCO4A1 CPT2 PFKP LPGAT1 MIF PTPN13 ERBB2 ODR4 TMEM97 RASA2 EFNB3 SRPRB PGD S100A9 FNDC3A ATP1B1 CD44 AKAP5 TBC1D23 RAB7A SPCS1 DNAJC16 RICTOR MET MBP STX6 C2CD2 GJA1 TC2N SIRPA MOSPD2 PLEK2 GPRIN3 KLRG2 MXRA7 KIRREL1 ILDR2 FAM91A1 NAPA EPHB4 SPAG1 VAT1 TMED8 VAMP7 SBF1 WASF1 MARCKS NRP2 VTI1B AP1M1 STIM1 NEDD4L CANX NAV2 VPS13A EMC7 VAPB CDC42EP4 ELK1 LLGL2 ZFYVE16 SNTB2 PLD3 LZTS2 SORBS2 NISCH HRH1 ZC3HAV1 SNX11 WASL NDUFAF2 SLCO2B1 HSPA12A MME PLS3 EXOC7 SEPTIN10 ATG9A SLC26A6 KCTD12 NDUFS1 PLK1 EHD4 ITPA SLC43A1 MACC1 PHLPP1 EHD3 PYY EPHA4 GPR107 FARP2 NIBAN2 RFT1 DENND5B PKP4 MYCBP MPP1 TRPM7 IPMK UBXN8 CNNM4 VMA12 ANKRD50 USP32 MMGT1 YES1 LGALS7 PCDH7 NUMB MARK3 PRR5 MARK1 ADCY6 FAM234A MAP6 CYRIB ADI1 MTM1 EPB41L4B RETREG1 PDE8A RAB11FIP1 COPS3 STXBP1 YWHAZ LAMTOR3 YWHAQ SH3BP4 TRPM4 IQGAP1 SLC6A15 COBL KRIT1 ACSL4 NT5C3A DEPTOR SLC30A1 EPHA1 STK11IP CTNND1 DEPDC1B PPIF ROCK1 PRXL2A INA LBR ESYT1 ESYT2 ELMO2 ANO10 PTK7 KANK3 RIOK2 UBIAD1 ANK2 MSN ATP6V0A2 CISD2 PTPRG LMAN1 KIDINS220 AMIGO2 DOCK11 STON1 SOAT1 PARD6B GPRC5A PKP2 CYB5B TTC4 DHFR PLEKHA2 ATP7A NF2 ABI1 GCC2 RALGPS2 TSC1 OAT GRK6 FIBP STIM2 MAGI1 BTN3A2 LSR JUP KCNB2 UNC5B TMEM109 PRTG ARF4 TMEM87A PLEKHA6 VAMP4 SLC26A2 SLC12A6 ESAM PTMA ABCC2 ROR2 GDI2 VAMP5 CLDN6 CLDN3 ITGA2 NCKAP1 CHMP7 SSR1 NDRG3 EXOC4 GOLPH3 ALCAM MPRIP GNL3L ANTXR2 PDZK1 RAB13 GOLPH3L GPRC5C AP2A1 CRNN WDR6 PDXDC1 ATP2B4 ARHGAP32 ARFGAP3 PLIN2 STX3 SAR1A RAP2B FMNL3 STX4 SHB TRPM1 DEPDC7 SPRED2 MCM2 ATP13A3 DST SPG21 MAPK13 SLC29A1 THSD1 SLC2A3 SLC9A1 STX2 FLRT3 SPCS2 SDC1 SPTBN1 PACSIN2 VPS51 FAM171A2 STOM JPH1 GAB1 TMX2 ARFIP1 CNNM2 PHLDB1 NEO1 IRS4 RALGAPA1 SHOC2 PPFIBP1 ARHGAP39 LLGL1 CNTN5 PCDHGA10 ASPRV1 VMP1 SENP1 DAZAP1 MARK2 CCM2 LEMD3 OAS1 CPLX2 SLC30A6 NF1 BTAF1 SLC30A4 CNP RASA3 SEPTIN9 ABCD3 LAMTOR4 WLS PHACTR2 TAF1C SCARB1 TECPR1 STRADA DTD1 ZFYVE9 PLEKHF2 ADAM9 FCHO2 PLS1 GOSR1 FRS2 ADD1 EPB41L5 ROCK2 TBC1D10A DTNA NT5DC2 AAMDC RAB5A MCAM EGFR CDH2 CFTR TACC1 CTNNA1 ITGA6 PLD1 AAAS ASIC1 RAB1B DCBLD2 PPP1R37 DHRS7 TAOK3 CD46 ARVCF PIGU SLK PDZD8 RAF1 MUC13 LRBA SYT7 LMNB2 ATP6AP2 SYPL2 CSNK1G3 WWOX SQSTM1 CSPG4 NOTCH1 STK10 PLXNA1 LAMTOR1 TPD52L2 SH2D4A RER1 EXOC5 EFR3A EFNB2 LGALS8 RLIM EHD2 PLSCR3 PSTPIP2 TMEM51 LYN DRG1 ARHGAP1 VRK2 ATAD1 AFDN SLC33A1 IGF1R CSE1L P4HB PTPRJ SLC12A2 RAB11FIP5 TMX1 CDC42BPA STX7 PHB2 SPRED1 C2CD5 MPZL2 PIK3R3 SDCBP FKBP8 CLINT1 SNX30 RP2 CDCP1 ARL6IP5 SLC2A1 ADCY9 CAV1 USE1 CUL1 SLC39A14 CSNK1A1 ERBIN LPA CIBAR1 CASK IGF2R ASPSCR1 GRIK4 ITGA3 EMD NUDCD2 MPP7 PLCH1 ARHGAP21 HLA-C STX12 IDI1 DNAAF5 CAMLG IMMT SLC7A2 LRP6 COL2A1 DPM1 MGST3 SULT1A1 NUDT1 CDK14 FMNL2 PLD6 TRIOBP NCAM1 GNA13 OLR1 RASSF8 DLG1 APBB2 ZDHHC5 SLC7A5 GRID1 EXT1 EEPD1 RALB RFTN1 MARCKSL1 CEACAM1 PALM BSG TFG ELMOD3 SNAP23 PAG1 CTDSPL ABCC5 EXD2 ALG13 CDC42 RAI14 PTPRF RAB14 PIK3R2 NDUFV2 MAGT1 TMX4 PLCB1 RAB17 ARL13B YIPF4 SRP9 SCD PTTG1IP AVL9 ITGAV TULP3 F11R TUB SLC38A1 CHP1 ZRSR2 CLCC1 SEC63 LDLRAP1 ERICH5 ATG4C ITCH EPHA2 RAB21 PGCKA1 GOLGA7 CLDN1 IFNGR1 KIAA1549 MAP4K4 EPN2 ITM2C PAK2 TRAP1 MFAP3 RAB34 SOCS6 SLC31A2 FZD6 SLC4A7 TFRC TOE1 PARD3 CABLES1 STEAP2 MTMR10 AUP1 RRAGC RIN1 CLNS1A STK38 PIK3CA PGRMC2 LRSAM1 EFR3B MYO1E ZDHHC14 TMEM94 RTCA STXBP3 SLC34A2 TTC7B TTPAL GOSR2 CCNY DAG1 TXLNG SLC25A6 SMAGP PIP5K1A HMOX2 PTPN1 SLC35F2 PTPRA DMD COL3A1 FERMT1 MINK1 C2CD4C ANO6 SFT2D2 SPTBN2 CTDSP1 CLCN7 BAIAP2L1 PLPP3 SNAP29 SIGIRR AHCYL1 SLC30A5 PALD1 STMN3 OCRL STARD3 YKT6 AKT1 CEP89 FMN2 KALRN RALBP1 ATP6AP1 NOP16 CCN5
Column: mmc2.xlsx-3_comparison_with_other_studies-KRAS_proximity_proteomes_in_other_studies_vs_our_study

Genes (190): RAB11A SCD C1QBP HSDL2 BAIAP2 EPHA2 EGFR EFNB1 AP2A2 FERMT2 ARF6 WASF2 RAB7A YKT6 VDAC1 CKB PPP1CC PIP5K1A RABL3 CPD TMEM209 TFRC FLOT1 SCAMP3 LAMTOR5 STEAP3 C2CD2L NCK1 RAB23 FLOT2 SLC7A6 EHD4 DLG1 SNAP47 VAC14 OCLN ARAF SRSF7 TTI1 SLC26A6 YME1L1 TNFRSF10B APLP2 TBC1D10A NECTIN3 CD320 RPS27A FLVCR1 CDC42EP1 UBXN4 TMEM41B GOLGA4 MARCKS ACOT8 HLA-A FARP2 KYAT3 PGRMC1 CCDC8 PKP4 CD99 ECE1 LMAN1 SCAMP1 RAD21 EFNB2 DNAJC1 PLXNA1 RPN2 VMP1 RFTN1 CCDC47 SBF1 SLC2A1 PLEKHA1 CNNM3 GNAI3 CERS2 ITGAV GPHRB ATP7A SPECC1 GPAT4 MCL1 PTPRG HSD17B10 ASMTL YES1 BRAF ROBO1 UTP11 GOLGA5 SLC4A2 ABCC1 PCID2 SNAP23 NEO1 GNA13 ITGA5 SLC7A5 TRAM1 MARCKSL1 KPNA6 ARAP1 NECTIN2 ZDHHC5 SH3BP4 TSFM LSG1 STX18 SLC39A14 GJA1 ATP6AP2 RAB11FIP2 OSBPL6 CADM1 PEAK1 SLC12A2 C1orf198 PPFIA1 PPFIBP1 WDR3 SLC1A3 NEDD8 GOSR1 ACAD9 ATP2B4 SLC19A1 CCDC124 FAM171A1 ARMCX3 NDRG1 SPRY2 PCDH7 RALB SLC39A6 LLGL1 SLC7A11 HACL2 CDC42EP4 MARVELD2 ANKRD26 SUN2 CDS2 SLC38A1 GPRIN1 CXADR ITGA6 FMNL2 MPP7 RPS11 AUP1 CCDC88A AKAP5 LSR CNP SLC30A1 FTSJ1 ABCC5 FNDC3A RRAS2 NUMB FAF2 ORMDL1 KRAS DCBLD2 FAR1 LZTR1 RPN1 UNC5B RAF1 DSC2 WDR6 PHACTR4 ARL6IP5 LONP1 RAB13 LUC7L2 RTN4 DSC3 LEMD3 SLC3A2 ADD2 RNF5 NCAM1 BSG SEC61A1 RPS27 IMMT DDRGK1
Column: mmc2.xlsx-3_comparison_with_other_studies-Unnamed_8

Paper: PMC12682140
